Source: Rummagene, which extracts columns of genes from supplementary tables. Genes are given as human symbols even where the study used another organism, and not in the table's order.

Genes (14): BEND2, BMX, CD40LG, CTPS2, CXorf65, HCFC1, LANCL3, MAGED4B, MAGEE1, MID2, NAA10, SMIM10L2A, TLR8, ZXDB
Column: 41525_2025_467_MOESM1_ESM.pdf-0-RBBP7

Genes (10): KDM5C, KDM6A, PCDH11X, PRKX, RPS4X, TBL1X, TMSB4X, TXLNG, USP9X, ZFX
Column: 41525_2025_467_MOESM1_ESM.pdf-3-EIF1AX

Genes (10): EIF1AX, KDM5C, KDM6A, PRKX, RPS4X, TBL1X, TMSB4X, TXLNG, USP9X, ZFX
Column: 41525_2025_467_MOESM1_ESM.pdf-3-Unnamed_5

Genes (11): ASMTL, CSF2RA, DDX3X, DHRSX, EIF1AX, GTPBP6, IL3RA, PLCXD1, PPP2R3B, SLC25A6, ZBED1
Column: 41525_2025_467_MOESM1_ESM.pdf-4-AKAP17A; 41525_2025_467_MOESM1_ESM.pdf-4-Unnamed_4

Paper: PMC11803089
